Paper: PMC2698932
Source: Rummagene, which extracts columns of genes from supplementary tables. Genes are given as human symbols even where the study used another organism, and not in the table's order.

Column: 1471-2199-10-54.nxml--Symbol
Caption: of the other genes that showed a systematic response to the treatment (see Table **2**)  Omitted and remaining genes and their absolute total biases after preselection for Normfinder analysisRemaining genesETIFUBCSDHAEFIaCYPGAPDHACTbYWHAZATPase
Genes (9): DNAH8 CP YWHAZ PPIG SDHA GAPDH UBC MCAT HSPA1A

Column: 1471-2199-10-54.nxml--Unnamed_2
Genes (5): HSPA1A YWHAZ GAPDH CP PPIG

Column: 1471-2199-10-54.nxml--Unnamed_4
Genes (6): GAPDH PPIG YWHAZ SDHA DNAH8 UBC
